Paper: PMC4974480
Source: Rummagene, which extracts columns of genes from supplementary tables. Genes are given as human symbols even where the study used another organism, and not in the table's order.

Column: ncomms12254-s2.xls-HALLMARK_TNFA_SIGNALING-HALLMARK_TNFA_SIGNALING_VIA_NFKB
Caption: Supplementary Data 1Gene-set enrichment analysis (GSEA) data.The differences between WT and cKO were analyzed by the GSEA with the log ratio of the WT and cKO expression values as a ranking metric as described in Methods. Shown are 50 top enriched gene sets (worksheet 1) and the lists of genes corresponding to the top 6 sets plotted in Fig. 3j (worksheets 2-7)
Genes (161): ABCA1, AREG, ATF3, ATP2B1, B4GALT1, B4GALT5, BCL3, BCL6, BIRC2, BIRC3, BMP2, BTG1, BTG2, BTG3, CCL2, CCL4, CCL5, CCN1, CCND1, CCNL1, CCRL2, CD44, CD69, CD80, CD83, CDKN1A, CEBPB, CEBPD, CFLAR, CLCF1, CSF1, CSF2, CXCL1, CXCL10, CXCL2, CXCL3, DNAJB4, DUSP1, DUSP2, DUSP4, DUSP5, EDN1, EGR1, EGR2, EGR3, EHD1, EIF1, ETS2, FOS, FOSB, FOSL1, FOSL2, FUT4, G0S2, GADD45A, GADD45B, GCH1, GEM, HBEGF, ICAM1, ID2, IER2, IER3, IER5, IFIH1, IFIT2, IFNGR2, IL18, IL1A, IL1B, IL23A, IL6, IL6ST, IL7R, INHBA, IRF1, IRS2, JUN, JUNB, KLF10, KLF2, KLF4, KLF6, KLF9, LDLR, LITAF, MAFF, MAP2K3, MAP3K8, MARCKS, MCL1, MXD1, MYC, NFE2L2, NFIL3, NFKB1, NFKB2, NFKBIA, NFKBIE, NINJ1, NR4A1, NR4A2, NR4A3, OLR1, PANX1, PDE4B, PDLIM5, PER1, PFKFB3, PHLDA1, PLAU, PLAUR, PLEK, PLK2, PLPP3, PNRC1, PPP1R15A, PTGER4, PTGS2, PTPRE, REL, RELA, RELB, RHOB, RIGI, RIPK2, SAT1, SDC4, SERPINB2, SERPINB8, SERPINE1, SLC16A6, SLC2A3, SLC2A6, SMAD3, SNN, SOCS3, SOD2, SPHK1, SQSTM1, STAT5A, TANK, TAP1, TIPARP, TLR2, TNF, TNFAIP2, TNFAIP3, TNFAIP6, TNFAIP8, TNFSF9, TNIP1, TNIP2, TRAF1, TRIB1, TRIP10, TSC22D1, TUBB2A, YRDC, ZC3H12A, ZFP36

Column: ncomms12254-s2.xls-HALLMARK_INTERFERON_GAMMA_RESP-HALLMARK_INTERFERON_GAMMA_RESPONSE
Genes (154): ADAR, ARID5B, ARL4A, B2M, BANK1, BATF2, BPGM, BST2, BTG1, CASP1, CASP3, CASP4, CASP7, CASP8, CCL2, CCL5, CCL7, CD274, CD38, CD40, CD69, CD74, CD86, CDKN1A, CFB, CFH, CIITA, CMKLR1, CSF2RB, CXCL10, CXCL9, EIF2AK2, EIF4E3, EPSTI1, FAS, FGL2, FPR1, GCH1, HERC6, HIF1A, ICAM1, IFI27, IFI30, IFI35, IFIH1, IFIT1, IFIT2, IFIT3, IFITM2, IFITM3, IFNAR2, IL10RA, IL15, IL18BP, IL2RB, IL6, IRF1, IRF2, IRF4, IRF5, IRF7, IRF8, ISG15, ISG20, ISOC1, ITGB7, JAK2, KLRK1, LAP3, LATS2, LCP2, LGALS3BP, LY6E, MARCHF1, MTHFD2, MVP, MX1, MYD88, NCOA3, NFKB1, NFKBIA, NMI, NUP93, OAS2, OAS3, OGFR, P2RY14, PARP12, PARP14, PDE4B, PELI1, PFKP, PIM1, PLA2G4A, PLSCR1, PML, PNPT1, PSMA2, PSMA3, PSMB10, PSMB2, PSMB8, PSMB9, PSME1, PSME2, PTGS2, PTPN1, PTPN2, PTPN6, RAPGEF6, RBCK1, RIGI, RIPK1, RIPK2, RNF31, RSAD2, RTP4, SAMD9L, SAMHD1, SERPING1, SLAMF7, SLC25A28, SOCS1, SOCS3, SOD2, SP110, SPPL2A, SRI, ST3GAL5, ST8SIA4, STAT1, STAT2, STAT3, TAP1, TAPBP, TDRD7, TNFAIP2, TNFAIP3, TNFAIP6, TOR1B, TRAFD1, TRIM14, TRIM21, TRIM25, TRIM26, TXNIP, UBE2L6, USP18, VAMP5, VAMP8, VCAM1, WARS1, ZBP1, ZNFX1

Column: ncomms12254-s2.xls-REACTOME_INTERFERON_ALPHA_BETA-REACTOME_INTERFERON_ALPHA_BETA_SIGNALING
Genes (38): ADAR, EGR1, GBP2, IFI27, IFI35, IFIT1, IFIT2, IFIT3, IFITM1, IFITM2, IFITM3, IFNA1, IFNAR1, IFNAR2, IFNB1, IRF1, IRF2, IRF3, IRF4, IRF5, IRF7, IRF8, ISG15, ISG20, JAK1, MX1, OAS2, OAS3, PSMB8, PTPN1, PTPN6, RNASEL, SOCS1, SOCS3, STAT1, STAT2, TYK2, USP18

Column: ncomms12254-s2.xls-REACTOME_SIGNALING_BY_NOTCH-REACTOME_SIGNALING_BY_NOTCH
Genes (62): ADAM10, ADAM17, APH1A, APH1B, ARRB1, ARRB2, ATP2A2, ATP2A3, B4GALT1, CCNC, CCND1, CDK8, CREBBP, CUL1, DTX2, DTX4, E2F1, E2F3, EP300, FURIN, HDAC1, HDAC10, HDAC2, HDAC3, HDAC5, HDAC6, HDAC9, HIF1A, JUN, LFNG, MAML2, MAML3, MFNG, MIB1, MIB2, MOV10, MYC, NCOR1, NCOR2, NCSTN, NOTCH2, NUMB, POFUT1, PSEN1, PSEN2, PSENEN, RAB6A, RBX1, RFNG, RPS27A, SEL1L, SNW1, ST3GAL3, ST3GAL6, TBL1X, TBL1XR1, TFDP1, TLE1, TLE4, TMED2, TNRC6A, UBA52

Column: ncomms12254-s2.xls-HALLMARK_INFLAMMATORY_RESPONSE-HALLMARK_INFLAMMATORY_RESPONSE
Genes (135): ABCA1, ABI1, ACVR2A, ADGRE1, ADM, ADORA2B, ADRM1, AHR, AQP9, ATP2A2, ATP2B1, ATP2C1, AXL, BST2, BTG2, C3AR1, C5AR1, CALCRL, CCL17, CCL2, CCL22, CCL24, CCL5, CCL7, CCR7, CCRL2, CD14, CD40, CD48, CD69, CD82, CDKN1A, CLEC5A, CMKLR1, CSF1, CSF3, CSF3R, CX3CL1, CXCL10, CXCL9, CYBB, DCBLD2, EBI3, EDN1, EIF2AK2, EMP3, FPR1, GCH1, GNA15, GNAI3, GPR132, HBEGF, HIF1A, HPN, HRH1, ICAM1, IFITM1, IFNAR1, IFNGR2, IL10, IL10RA, IL15, IL18, IL1A, IL1B, IL2RB, IL6, IL7R, INHBA, IRAK2, IRF1, IRF7, ITGA5, KCNJ2, KIF1B, KLF6, LCK, LCP2, LDLR, LY6E, LYN, MEFV, MMP14, MSR1, MXD1, MYC, NFKB1, NFKBIA, NMI, OLR1, OSM, P2RX4, P2RX7, P2RY2, PCDH7, PDE4B, PDPN, PIK3R5, PLAUR, PSEN1, PTAFR, PTGER2, PTGER4, PTGIR, PTPRE, PVR, RAF1, RASGRP1, RELA, RGS1, RHOG, RIPK2, RTP4, SCARF1, SELE, SELL, SEMA4D, SERPINE1, SLC11A2, SLC28A2, SLC31A1, SLC31A2, SLC7A1, SLC7A2, SPHK1, SRI, STAB1, TAPBP, TIMP1, TLR1, TLR2, TLR3, TNFAIP6, TNFRSF1B, TNFSF9

Column: ncomms12254-s2.xls-REACTOME_CYTOKINE_SIGNALING_IN-REACTOME_CYTOKINE_SIGNALING_IN_IMMUNE_SYSTEM
Genes (190): AAAS, ADAM17, ADAR, ARIH1, B2M, BLNK, BTRC, CAMK2D, CASP1, CBL, CD44, CHUK, CIITA, CISH, CRK, CRKL, CSF2, CSF2RA, CSF2RB, CUL1, EGR1, EIF2AK2, EIF4A1, EIF4A2, EIF4E, EIF4E2, EIF4E3, EIF4G1, EIF4G2, EIF4G3, FLNB, FYN, GAB2, GBP2, GBP5, GBP7, GHR, GRB2, HCK, HGF, HRAS, ICAM1, IFI27, IFI35, IFIT1, IFIT2, IFIT3, IFITM1, IFITM2, IFITM3, IFNA1, IFNAR1, IFNAR2, IFNB1, IFNGR1, IFNGR2, IKBKB, IKBKG, IL18, IL1A, IL1B, IL1R2, IL1RAP, IL1RN, IL2RB, IL2RG, IL3RA, IL6, IL6ST, IL7R, INPPL1, IRAK1, IRAK2, IRAK3, IRAK4, IRF1, IRF2, IRF3, IRF4, IRF5, IRF7, IRF8, IRS2, ISG15, ISG20, JAK1, JAK2, JAK3, KPNA1, KPNA2, KPNA3, KPNA4, KPNB1, KRAS, LCK, LYN, MAP2K1, MAP2K2, MAP2K4, MAP2K6, MAP3K3, MAP3K7, MAP3K8, MAPK1, MAPK3, MX1, MYD88, NEDD4, NFKB2, NRAS, NUP107, NUP133, NUP153, NUP155, NUP188, NUP205, NUP210, NUP214, NUP35, NUP37, NUP42, NUP43, NUP50, NUP54, NUP58, NUP62, NUP85, NUP88, NUP93, OAS2, OAS3, PELI1, PIAS1, PIK3CA, PIK3CB, PIK3CD, PIK3R1, PIK3R2, PIN1, PML, POM121, PPM1B, PRKACB, PRKCD, PSMB8, PTAFR, PTK2B, PTPN1, PTPN2, PTPN6, RAE1, RAF1, RANBP2, RAPGEF1, RBX1, RELA, RIGI, RIPK2, RNASEL, RPS27A, SEH1L, SH2B1, SHC1, SOCS1, SOCS3, SP100, SQSTM1, STAT1, STAT2, STAT3, STAT5A, STAT5B, SUMO1, SYK, TEC, TNIP2, TOLLIP, TPR, TRAF6, TRIM25, TYK2, UBA52, UBE2E1, UBE2L6, UBE2N, USP18, VAV1, VCAM1, YWHAB, YWHAZ
